Source: Rummagene, which extracts columns of genes from supplementary tables. Genes are given as human symbols even where the study used another organism, and not in the table's order.

Genes (5): CD8A, CD4, CCR7, NCAM1, ENTPD1
Column: 41586_2021_4280_MOESM5_ESM.docx-0-Cell_marker
Caption: A concentrated antibody mix containing TotalSeq antibodies (see Supplementary Table **4**)  Fluorophore-marked reagents used in cell sorting

Genes (14): NCAM1, FAS, CD4, B3GAT1, CD69, CD28, TOX, IL7R, CCR7, EOMES, ENTPD1, CX3CR1, CD8A, CXCR3
Column: 41586_2021_4280_MOESM3_ESM.docx-0-Cell_marker
Caption: After dextramer or pentamer staining, a concentrated surface staining antibody mix (Supplementary Tables **2**)  Fluorophore-marked reagents used in spectral flow cytometry (dextramer staining)

Genes (12): ENTPD1, NCAM1, CXCR3, CD4, TOX, EOMES, B3GAT1, CD69, IL7R, CD28, CD8A, CCR7
Column: 41586_2021_4280_MOESM4_ESM.docx-0-Cell_marker
Caption: After dextramer or pentamer staining, a concentrated surface staining antibody mix (Supplementary Tables 2, **3**)  Fluorophore-marked reagents used in spectral flow cytometry (pentamer staining)

Paper: PMC8810382
